Paper: PMC8993557
Source: Rummagene, which extracts columns of genes from supplementary tables. Genes are given as human symbols even where the study used another organism, and not in the table's order.

Column: TSWJ2022-9810099.nxml--Formulation_code; TSWJ2022-9810099.nxml--Formulation
Caption: and mechanical characteristics of the various batches of paracetamol tablets produced are summarized inTables **4**  Flow properties of formulated granules from Melia gumF1F2F3F4F5F6F7F8
Genes (6): ATP5PF, F5, F2, F7, F8, F3
